Source: Rummagene, which extracts columns of genes from supplementary tables. Genes are given as human symbols even where the study used another organism, and not in the table's order.

Genes (15): ABCG1, ABCB5, GEN1, ABCC10, ABCC4, ABCC5, ABCG2, ABCC3, CFTR, ABCA1, ABCC2, ABCC6, ABCC1, ABCB1, ABCC11
Column: jpm-08-00040-s001.xlsx-Hoja1-Unnamed_10
Caption: Click here for additional data file

Paper: PMC6313650
